Source: Rummagene, which extracts columns of genes from supplementary tables. Genes are given as human symbols even where the study used another organism, and not in the table's order.

Genes (259): AAAS AARSD1 ACAT1 ACTBL2 AGPAT5 AHCYL1 ALKBH4 ANKFY1 ANKRD13A AP3M1 AP3S1 ARAF ARF1 ARF3 ARF6 ARPC4 ATAD2 ATP5F1E ATP5MK ATXN10 BAG2 BLVRB BPNT1 BUD23 BUD31 C1orf35 C8orf82 C9orf78 CACNG6 CADM4 CAT CCDC85B CDC42 CDKN2C CHRAC1 CLP1 CNNM3 COASY COG3 COMMD6 COX4I1 COX5B COX6A1 COX6B1 COX6C CPT2 CSPG4 CTIF CWF19L1 CYC1 DCPS DDX39B DDX50 DDX54 DHFR DIS3L2 DYNLL2 ECSIT EEF1A2 EIF3G EIF6 EPS8L2 ERAL1 FABP5 FAM91A1 FDX1 FKBP9 GDI1 GINS2 GLG1 GMFB GMPPA GOT2 GPATCH4 GPBAR1 GTF2F1 H2AC21 HADHB HIBADH HLA-B HMGCS1 HNRNPH1 HP1BP3 HPS6 HSD17B8 IDH1 IDH3A IER3IP1 IFI35 KLC2 KPNA6 LACTB2 LAMP1 LAMTOR1 LIMS1 LPIN3 LSM3 LSM6 LTV1 MAD1L1 MAGED1 MAN2A1 MAP2K7 MAP3K2 MED17 MED21 MED29 METAP1 MMUT MRGBP MRPL1 MRPL19 MRPL37 MRPL41 MRPL44 MRPS15 MRPS18A MRPS2 MRPS23 MRPS24 MRPS35 MRPS6 MT-CO2 MYL9 NAA40 NDUFA8 NDUFS1 NOC2L NSA2 NTMT1 NUCB1 NUMA1 NUP37 OPA1 OVCA2 PBDC1 PBX2 PDE6D PDLIM4 PDPR PDXK PFDN4 PFDN6 PGLS PIN4 PKP3 PLD3 PLIN2 PLRG1 PMPCB PNO1 POLA2 POLR2C POLR2L POLR3C PPP1CB PPP1R14B PPP6C PRPF38B PRUNE1 PSME3IP1 PTCD3 PXMP4 PYCR2 RAB19 RAB21 RAB35 RABIF RBM3 RBX1 RFC3 RGP1 RNF123 RPF1 RPL13 RPL15 RPL21 RPL22 RPL27 RPL34 RPP38 RPS11 RPS18 RPS19 RPS29 RRS1 RSL24D1 SCAMP2 SEC23IP SF3A2 SF3B4 SFXN1 SGPP1 SIGMAR1 SIPA1 SLC5A6 SLFN11 SMYD3 SNAPC4 SNRNP40 SNRPA1 SNRPE SNU13 SNX3 SPCS1 SRR SSH3 STK4 STON2 STX4 STYX SURF6 TAGLN TAGLN2 TARS2 TBCD TBL1XR1 TCEA1 TGFBRAP1 TGS1 THYN1 TIMM13 TMED1 TMEM14C TMEM63A TONSL TOR1AIP2 TRAPPC1 TRAPPC5 TRIM65 TRMT112 TSEN34 TTC4 TTI1 TXLNA TXN UBQLN4 UNC119B UQCRC1 UQCRQ USP31 USP40 UTP18 UTP3 VAMP3 VAMP7 VN1R5 VPS4A VPS52 WDR5 XTBD1 YIPF5 ZC3H8 ZHX1 ZKSCAN4 ZMIZ1 ZNF326 ZNF579 ZNFX1
Column: 41419_2018_971_MOESM14_ESM.xlsx-工作表1-Unnamed_2
Caption: database (https://www.uniprot.org/uniprot/), then found ARAF and other 259 proteins contain those specific motifs (Table S**4**)  Supplementary Table 4

Paper: PMC6134074
